Paper: PMC4364413
Source: Rummagene, which extracts columns of genes from supplementary tables. Genes are given as human symbols even where the study used another organism, and not in the table's order.

Column: v1.xml-Table_1-Unnamed_0
Genes (5): ASL, ASS1, NAGS, OTC, SLC25A15
